Gene lists read by software from the paper's tables and supplementary files (Rummagene). Names were converted to human gene symbols, whatever the organism studied; row order is not kept.

Genes (14): CA1, CA10, CA11, CA12, CA13, CA14, CA2, CA3, CA4, CA5A, CA6, CA7, CA8, CA9
Column: oncotarget-08-101112.nxml--Comp
Caption: performed MTT tetrazolium reduction assay following exposure of cancer cells (gastric cancer, BGC823 and SGC-790**1**)  Chemical structures and cytotoxic potential of all synthetic compoundsCon. μMCA1CA2CA3CA4CA5CA6CA7CA8CA9CA10CA11CA12CA13CA14CA15CA16CA17CA18CA19CA20

Paper: PMC5731860
